Paper: PMC4324109
Source: Rummagene, which extracts columns of genes from supplementary tables. Genes are given as human symbols even where the study used another organism, and not in the table's order.

Column: BMRI2015-149745.nxml--Name
Caption: the endogenous control gene and primers were designed using the Primer3 software [34, 35] (**Table 2**)  Primer sequences (5′ → 3′) used in real-time PCRSOD†CATGSTαHsp70IL2IL6SGLT1SGLT5GLUT2GLUT5PepT1EAAT3GAPDHB-actin
Genes (10): CAT GAPDH IL2 IL6 SLC1A1 SLC2A2 SLC2A5 SLC5A1 SLC5A10 SOD1
